Paper: PMC8430332
Gene lists read by software from the paper's tables and supplementary files (Rummagene). Names were converted to human gene symbols, whatever the organism studied; row order is not kept.

Column: mmr-24-05-12382.nxml--Correlation_r
Genes (8): CD14, CD4, CD8A, CRP, FCGR1A, IL17A, IL6, SCGB1A1

Column: mmr-24-05-12382.nxml--Correlation_coefficient
Genes (9): CD14, CD4, CD8A, CRP, FCGR1A, IL17A, IL6, MMP9, SCGB1A1
